Paper: PMC6739099
Gene lists read by software from the paper's tables and supplementary files (Rummagene). Names were converted to human gene symbols, whatever the organism studied; row order is not kept.

Column: mSystems.00268-19.nxml--Gene_name
Caption: temperature, and GenBank accession numbers of both housekeeping and validated genes are summarized in **Table 3**  Primers for RT-qPCRβ-ActinCKAP4DNAJB1DNAJA1HSPH1HSPA8PPP1R15AFOSL1JUNIL17RAFOSBCD74
Genes (11): HSPA8, DNAJA1, FOSB, IL17RA, PPP1R15A, CD74, JUN, DNAJB1, CKAP4, FOSL1, HSPH1
